Paper: PMC10321094 (part 5 of 15)
Gene lists read by software from the paper's tables and supplementary files (Rummagene). Names were converted to human gene symbols, whatever the organism studied; row order is not kept.

Column: final_pnc_supptables_bhad142.xlsx-Table_S14-Unnamed_40
Caption: HumanHap550 Genotyping BeadChip v1.1, Illumina HumanHap550 Genotyping BeadChip v3, and the Affymetrix AxiomExpress platform (**Supplementary Table 1**)  Click here for additional data file
Genes (269): UNC13A, ADGRG1, ALDH18A1, SAMD12, XK, TMEM237, DAO, FBXO38, DOCK8, PEX12, NHLRC2, ZC4H2, SBF2, SLC12A5, CENPC, SPIDR, GOSR2, MAP3K1, PRKCG, IQCB1, GTF2IRD1, ALG9, NGLY1, LARGE1, ACVR1, CEP290, PLXNB3, LRSAM1, COLQ, CAV1, ETFDH, MFN2, DPF2, MDH2, SUFU, ABCC6, MRPS22, RBM10, RBBP8, AP4M1, PEX2, EIF2B2, AGRN, KATNB1, TSPYL1, PEX1, IER3IP1, TTR, DAG1, PTCH1, BCL11A, GJB6, DCC, NUS1, KDM5C, TBK1, EPHA4, SLC2A1, GCDH, COMMD2, RPL14, CHRNA7, FGFR1, CRY2, PMP2, MEPE, NOVA1, COL1A2, ACVRL1, SCYL1, GRIN1, KIF1B, ACOX1, OPA3, PEX7, NDC80, NAGLU, TFG, CDK5RAP2, PRX, GFM1, RREB1, TRAPPC2L, TMEM106B, RPS20, IGHMBP2, NDUFB3, ADAR, ACY1, SLC60A1, SUCLA2, KLRC4, NEK9, L1CAM, KCNAB2, MEF2C, LSM1, ACER3, PDE4B, RFXAP, NCF4, ACTA1, APC2, GDAP1, ISCA2, HHIP, FLRT3, MPLKIP, GABBR2, NAA10, MSH3, WDR81, RELA, ARMC9, RPS6KA3, ALG13, ARSI, NDP, ACTB, HNRNPH2, CLVS1, HIRA, LIPT2, SLC52A3, ARID1A, BMS1, BLTP1, ACP2, GPR88, TMEM127, TRMT1, MBD5, PLEKHB1, SKI, COX7B, MON2, RNASEH1, PEX10, ASCC1, GBA1, FANCL, TUBB2B, CACNA1G, GM2A, CACNA1A, LAGE3, ANO10, CPLX1, SNRPN, ASH1L, TBC1D24, CNKSR2, NAGS, SLC52A2, EZH2, KLF7, EVC, LAMB1, GJC2, DCTN1, EXOSC8, GCSH, RTN2, FGFR2, SLC1A2, PGK1, GABRA1, ANXA11, SCN9A, GRK3, GABPB2, PPP1R15B, COPB2, ARL13B, VAMP1, SDK2, TSC1, FA2H, GATM, NDUFA2, TWNK, MRPS14, CDH23, DMD, GRN, SALL4, DYRK1A, PRKAR1A, ABCA7, KEAP1, OPA1, POMT1, HSPB1, RAB1A, DCUN1D4, DHDDS, DPM1, MECP2, CNTNAP2, TRIP13, THY1, PLCB1, SLC25A1, VSX1, ACTG2, COXFA4, MEFV, ELOVL5, POMGNT1, SIRPA, TMEM43, ABCA12, MED13L, FARSB, RET, GIGYF2, SNAP29, BCKDHB, MTUS1, PEX13, COQ2, KIFAP3, SPTBN2, GLYCTK, TRAIP, L2HGDH, SORL1, TSC2, WNT5A, SMOC1, DLL3, BCKDK, PPARG, PRKAR1B, ELOVL1, HNRNPA1, ATP8B1, CSTB, PRRT2, HLA-DPA1, BMPR1A, CYP27A1, FLVCR2, INPP5K, VASH2, IDUA, MAX, MEN1, TMEM216, GBE1, PLEKHG5, SPG21, MATN3, FGFRL1, ZSCAN12, POLG2, NUP62, GCH1, ADCY5, AFG3L2, HPSE2, AK9, POLG, PDYN, LRRK2, PHGDH, RABL2A, GMPPB, SHISA2

Column: final_pnc_supptables_bhad142.xlsx-Table_S14-Unnamed_41
Caption: HumanHap550 Genotyping BeadChip v1.1, Illumina HumanHap550 Genotyping BeadChip v3, and the Affymetrix AxiomExpress platform (**Supplementary Table 1**)  Click here for additional data file
Genes (259): PTEN, RNF13, IL23R, NDUFA9, FKRP, APC, TMEM138, LINGO1, SCN9A, FXN, PEX1, DAB1, SPG11, POGZ, GTF2IRD2, SOD1, MEFV, ADCY5, ERH, HESX1, PRX, PLP1, CILK1, KCNT1, UNC13A, SCOC, XPNPEP3, CTNNB1, SEL1L, DCC, DNAJB6, ADAR, DSEL, CDK6, LRSAM1, ISCA2, AK9, ROBO1, TBL1XR1, BCL10, ALDH18A1, CHD6, GTF2H5, GPT2, HHIP, ABCA7, RET, ADSS1, CNKSR2, KCNJ13, ZNHIT3, ETFDH, GLYCTK, JPH1, ELOVL5, STAT4, SUCLA2, GCDH, MECP2, EXOSC8, FGF17, BCS1L, PPP2R2C, COQ2, CA2, PEX13, REEP2, TSPYL1, KDM5C, COXFA4, PANK2, POLG, STX1B, RREB1, COLQ, SLC4A8, CACNB4, TTBK2, IDH1, TRPC3, KIF5A, CHD2, HYCC1, SPTBN2, ERLIN1, IRF6, RPS6KA3, ACOX1, TBC1D24, HNRNPA1, DAO, POU2AF1, SBF2, ITGA7, PTCH1, SMOC1, GNAZ, TBC1D7, KLC2, ATXN3, DCTN1, CAMKMT, EIF4G1, KCNJ10, PNKD, ELOVL4, DDHD2, SLC19A3, UNC80, CYP20A1, ACTA1, APP, ACP5, NOTCH3, CPLX1, TSHR, CPT1A, MAX, PRPS1, NBDY, PBRM1, FSTL5, RFC2, PTDSS1, CTBP1, PRKAR1B, POMT1, NAA10, CREBBP, LARGE1, POMGNT1, WAC, HSD17B4, MSH3, ACP2, LYST, TSC2, LRRK2, EXT1, ABLIM2, CAND1, AFG3L2, DNM1L, KLHL41, RBBP8, ACTA2, ACTG1, DHDDS, NR2F2, SAMD12, CENPF, SYNE2, DOCK5, L2HGDH, PRPH, AP4B1, BRAT1, ARF1, EVC, ARX, GMPPB, GDAP1, TRIM36, VPS13A, CYFIP2, SLC7A7, FGFRL1, APC2, ANO10, WDR81, AP1S2, SHANK3, MSH2, ACY1, GBA1, SMN1, ACTB, NDUFS1, HMGCL, CDH23, TMEM144, IKZF1, SLC2A1, USP9X, MAPK10, ST3GAL3, ERCC8, ACVRL1, NRXN1, GATM, SLC46A1, RIC3, SPTAN1, SLC12A5, NUMB, SLC1A4, CBS, EXTL3, RPL39, SPG21, SURF1, DNAJC6, CPD, PEAK1, PON2, GRN, NADK2, GAP43, CHKB, SMC4, KCNJ11, SCN3A, PPP2R2B, PEX10, ZFYVE26, KLRC4, GRIN1, EZH2, MAPK1, GFPT1, AIMP1, PEX14, HMBS, WDR48, ARHGAP9, B2M, CHMP2B, PEX12, GBE1, ARID1A, OPA3, PRDM16, CIT, FGFR1, MAFB, ZNF423, SASS6, TAF1, CHD7, PDZD7, MAPT, STAT5B, RAB3GAP2, CD46, INPP5K, ARSI, WNK1, GJC2, GPD2, SYT10, AFF3, ALS2, DNAJC12, GBA2, POLR3A, BICD1, ADGRG1, RTN2, ZSWIM6

Column: final_pnc_supptables_bhad142.xlsx-Table_S14-Unnamed_42
Caption: HumanHap550 Genotyping BeadChip v1.1, Illumina HumanHap550 Genotyping BeadChip v3, and the Affymetrix AxiomExpress platform (**Supplementary Table 1**)  Click here for additional data file
Genes (262): GLYCTK, POMT1, ACP5, EIF2B5, ARID1A, SNRPB, DNAJC12, KIAA0586, PRKAR1A, SP110, FLVCR2, PLPPR1, NUP62, SAMHD1, PELI1, CSPP1, TAF4B, NIPA1, WDR45B, CLTCL1, AKT1, MED12, NAA10, GIGYF2, TRPM2, TFG, ATP2B3, NDP, CNTNAP2, EMC4, ACVR1, GNA11, FXN, SAMD12, ITPR1, MEN1, FBXL16, GCK, SLC13A5, ACO2, PTPN22, PDE5A, NDUFS1, FUT9, LARGE1, CTNNA3, SLC33A1, SIK1, FANCL, LRRK2, COLQ, PEX14, ADGRG1, ROBO1, IRF2BPL, MCCC2, CDON, F7, RASGRF2, NDUFB8, PHGDH, APC2, TUBB2B, FGFR3, HERC2, HLA-DPB1, ACOX1, SCYL1, CYP7B1, NEFL, SCN2A, DNAJC6, WAC, BCL2, DPF2, SPG21, SPG11, ADGRV1, NDUFA1, ACTG1, AGRN, MAX, AK9, AGAP1, ATL3, GPR88, CD46, DTX4, HNRNPU, CPOX, IDH1, TGFB2, PCDH12, NDUFA9, HSPA13, CEP290, TTC19, MDH2, LRRC49, DDHD1, TUBB2A, TBC1D7, CTTNBP2NL, DAB1, POMGNT1, ADAR, PEX1, SCP2, KCNA2, PTEN, PLPPR4, APTX, APP, FGF17, ADCY5, EFNB2, MPDZ, CAPN3, SUMF1, COG8, NAGS, TMEM216, GFM1, TWNK, XRCC2, SLC29A4, CTDP1, TCIRG1, ALS2, FKRP, KATNB1, ACTA1, RTKN, CDC45, ACY1, NR4A2, HLCS, ISCA2, GBA1, ELN, NINJ2, HIRA, CAMKV, IRF5, UHRF1, POLG2, YWHAG, FUS, TDP1, HCCS, MECP2, NBN, CEP57, GFPT1, NDUFS2, GRIN2B, MEF2C, EZH2, PLPP5, RASA4, CNPY3, SCN9A, ZNHIT3, PEX13, CERT1, OCRL, RGS9, FTL, DHDDS, PTCH1, PDYN, OPA1, UCP2, CHMP2B, RPS26, CHRNB1, LRP1, VCP, NDN, SLC19A3, RTN2, NFASC, KDM5C, MEFV, NTRK2, FAM76B, NSD1, CP, IDH2, POMK, TNR, PRX, GNAO1, NUDCD3, CDKL5, GDI1, ZNF506, SSR4, NLRC4, TIMM50, USH1C, RMND1, ELP2, KCNN3, KLHL41, DAO, COPB2, PEX6, STRBP, PHF20L1, PYROXD1, SLC7A7, COASY, AP3B2, MCM4, DAG1, SLITRK1, USP9X, NAXE, RYR1, ATXN3, MSH2, SLIT1, PEX2, HYCC1, DNM1L, OGDHL, WNT1, L1CAM, CPEB2, HNRNPA1, LAGE3, RAI1, CHD7, PDHA1, BCOR, PEX12, PLP1, STIL, CDH23, TRAK1, B3GALNT2, DARS1, FLRT3, L2HGDH, EXOSC8, CTBP1, NDUFA10, MICU1, ARX, KCNAB2, KIF1B, BSCL2, NEB, SH3TC2, RPS20, CHN1, DLL1, FBXO38, PEX7, OPA3, DNAJB6

Column: final_pnc_supptables_bhad142.xlsx-Table_S14-Unnamed_43
Caption: HumanHap550 Genotyping BeadChip v1.1, Illumina HumanHap550 Genotyping BeadChip v3, and the Affymetrix AxiomExpress platform (**Supplementary Table 1**)  Click here for additional data file
Genes (260): COL25A1, NBN, DPF2, SCN2B, CEP290, SCYL1, PREPL, GPM6A, GDF1, STXBP1, HADHA, ARFGEF2, PLXDC2, GIGYF2, HDAC11, GBA1, CDH23, NUS1, ELN, ARHGEF9, TFG, CILK1, LAGE3, ALS2, PIK3R5, CYP27A1, RUNX2, GLYCTK, VPS35, GDAP1, KIF1B, PEX1, INPP5E, ZC4H2, IL23R, EZH2, ERCC8, RREB1, POMT1, CBR4, NAGS, FXN, RBFOX3, DARS1, GRIN2D, SUCLG1, HIRA, WDR81, ITPA, PRKCG, VAMP1, F10, ACY1, NDUFB8, NDUFA10, ACVR1, CHKB, PRX, NEK1, HNRNPA2B1, SMC1A, CDC42, GNPTAB, WDR36, TGFB3, TUBA4A, SLC7A7, PHKA2, L1CAM, TSEN54, RBM10, ELOVL5, NUBPL, KLC2, ISCA2, SLC19A3, FBXO7, DYNC2LI1, CPS1, SLIT2, GH1, NSD3, VCP, ACP5, APTX, NDUFS1, TMEM107, TF, KEAP1, PEX6, ZFYVE26, ADCY6, CPT2, ANO10, STMN2, PEX14, LRRTM2, NALCN, SMN1, CPNE5, RNASEH1, TRIP13, SLC2A1, NDUFS3, MAP3K1, SELENOI, RPS24, KLRC4, L2HGDH, CPE, METTL9, PEX13, TBC1D24, XRCC1, PDE8B, ST3GAL3, RTN2, ACTA1, RBM8A, SPTBN2, SPG21, SPTAN1, PDE10A, POLR1C, COQ2, GRIA4, SLC4A1, PEX10, KIAA0586, HES7, IDH2, PRPF6, MEF2C, PDZD7, SLC45A1, ALG2, DBH, SHANK3, IMMT, TUBB2B, MATR3, CHD7, SLITRK1, AGPAT1, CHD2, GRN, WARS2, ACTG1, DYNC2H1, PAK1, DCTN1, SNAP29, SPOP, PLEKHG5, ATP13A2, MAPK6, ADCY5, MPDZ, GRID2, HMGCL, STAT3, NDUFS2, IFT38, COLQ, C5, SHROOM4, ZSWIM6, MEN1, EXT2, B9D1, SEMA4A, ECHS1, GPSM2, DHDDS, NDUFS8, IFT22, PNPT1, TRPC7, TTN, CLSTN1, EXOSC3, OCRL, NLRC4, PEX7, FGFR2, PRNP, SLC4A10, JRK, CLTC, DAB1, FXYD6, STT3B, GTF2IRD1, DNAJC6, ITGA2, TWNK, LAMA2, LEPR, ACTB, ATP2B4, ALDH5A1, ERH, TBL2, PLA2G6, LRP1B, GPKOW, KLC1, CPLX1, RYR2, CHMP2B, EXOSC8, KATNB1, BSCL2, SOD1, CTNNB1, NADK2, GBA2, TSEN2, CHRNB1, EYA1, NTRK3, SON, MAL, NDP, BCL11A, KMT2A, EZR, FTL, SAMHD1, OSGEP, AK9, POLA1, PPARG, DNM1L, TYMP, PAK3, TGIF2, TRIP12, MECP2, ZNHIT3, PLXND1, HLA-DPB1, ACTA2, MPLKIP, TNFSF4, GJC2, PEX5, KIF5A, APC2, TCIRG1, NLRP3, FTSJ1, PLXNA2, SLC13A5, RPS20, TMEM216, CTDP1, MDH2, ADNP, TMSB15A

Column: final_pnc_supptables_bhad142.xlsx-Table_S14-Unnamed_44
Caption: HumanHap550 Genotyping BeadChip v1.1, Illumina HumanHap550 Genotyping BeadChip v3, and the Affymetrix AxiomExpress platform (**Supplementary Table 1**)  Click here for additional data file
Genes (253): ECM1, ABCA7, DCTN1, USP9X, GRID2, PEX6, ETFA, TAFA5, ADGRG1, PLEKHB1, SCYL1, TBL2, MPDZ, CTTNBP2, CHMP2B, WDR26, ARID1A, PEX7, SKI, EIF4G1, SNAP29, HYCC1, PDZD2, PCDH12, LBR, CCNA2, WARS2, LAGE3, CAV1, ERBB3, GIGYF2, SLC52A2, PRRT2, HNRNPH2, KBTBD2, TANK, AGBL5, HNRNPU, BCOR, DCC, TYMP, PET100, POMT1, IGF2BP2, PLXND1, REV3L, OCRL, CEP290, DNMT3A, GJB1, SIK1, DAG1, HMBS, PLA2G6, UBE3B, TRAIP, PRPS1, GCDH, ALS2, PLP1, MAPT, RSPRY1, NOTCH2, GABRA1, RNF113A, MMACHC, FGFR3, ATP2B2, ZSWIM6, FLVCR2, PLXNA4, PRDM8, EFR3B, PCDH19, PLD3, LAMB1, ADAR, ELP2, MKLN1, ACTB, COLQ, KCNB1, FGF12, SCG5, NAA10, HEPACAM, NLRC4, RYR1, RPS20, GNG4, CEP126, SBF2, CPT2, GRIA4, PAQR6, THOC2, DNAJC5, NDP, LYST, NDUFA6, GNAL, OPHN1, MEN1, INPP5K, COLGALT1, PEX10, BOLA3, IDH1, DPM2, NIPA1, TTC8, NDUFS2, ABCC6, TUBB2A, PINK1, GRIN2B, TSC1, KIAA0586, KCNMA1, SLC30A10, SYT14, DARS1, DHDDS, JMJD1C, CCDC141, NEB, POU2F2, SLC5A3, SH2B1, HNMT, SMS, SEMA4A, TUBA4A, CLTC, AIG1, SPG11, DNM2, FAS, NR4A2, RPS26, GCSH, IPO7, MEA1, MEFV, STIM1, JPH1, TWNK, VCP, TTPA, KCNJ11, EEF1A2, SPG21, NDUFA2, POGZ, MCCC2, KDM5C, LETM1, L2HGDH, FXYD7, EPHA4, FTSJ1, MECP2, LETM2, NDUFS3, CDK5RAP2, NEFH, PEX1, LAMA2, TSEN2, FGFR1, SNRPN, RERE, TRMT1, ALG2, VPS53, CHD4, IRF6, POMK, GBA1, FTL, NDUFA9, ACOX1, DLL1, TTN, DYRK1A, RFC2, ATP13A2, CRK, ECHS1, TSHR, KLC2, CNKSR2, GRN, SYNGAP1, NBN, LRSAM1, PTPN22, GHR, ACTA2, PTEN, TBC1D24, SLC2A1, LRRTM4, GCH1, STAR, MEF2C, PEX13, TFG, IQSEC2, ACTA1, MEGF11, RBPJ, CTNNB1, KLRC4, PEX14, KATNB1, HMGCL, HIRA, SLC39A14, LAMC3, GLS, KATNIP, ATL1, NODAL, ACVR1, COL25A1, MCM5, ENPP1, GTF2H5, DPF2, PRKCG, SAMD12, ZFHX4, GPHN, PDHX, JAK2, PEX12, ANO3, RNASEH2C, NEFL, ITGA2B, ADCY5, SRRM1, GBE1, NUP62, XRCC2, MAGI2, TMEM216, STAT5B, ANKLE2, NFASC, DYNC2I1, BAZ1B

Column: final_pnc_supptables_bhad142.xlsx-Table_S14-Unnamed_45
Caption: HumanHap550 Genotyping BeadChip v1.1, Illumina HumanHap550 Genotyping BeadChip v3, and the Affymetrix AxiomExpress platform (**Supplementary Table 1**)  Click here for additional data file
Genes (253): ADAR, HSD17B4, NEU1, CNKSR2, AKAP11, NSD1, LEP, RNF113A, GCH1, APP, RPS27, ACY1, PEX6, DAO, AHDC1, MEFV, PEX10, NECAP1, SAMHD1, OCRL, ACTB, SLC32A1, LAMC3, ACO2, TTR, COXFA4, ETFB, MC1R, EPB41L4A, PSMG2, GMPPB, NEB, PPARGC1A, BCL6, GBA2, DMPK, KIF5A, ACVRL1, ASNS, PRRT2, ZSCAN31, RUBCN, TAF15, CYFIP2, UNC13A, SELENON, ACTA2, CP, CXADR, SLC30A10, AGTPBP1, APTX, ADNP, TWNK, NDUFS1, ITPR1, GJB6, MT3, MEF2C, STX1B, LRRK2, NDUFV1, SNAP29, ZFYVE26, GRN, ARSI, NSUN2, ATP1A1, DHDDS, HIP1R, MYO10, PLD3, RPS20, SYNGAP1, IGFBP5, TRIP13, MECP2, REEP2, CHD1, MAPK6, MAST1, RPS19, PRKCB, PCDH10, OPA1, NAGA, EVC, CNTNAP1, FOXG1, CTNNB1, FBXO11, FGFRL1, PLCB1, NOTCH3, GRIA4, ALS2, FBXO38, IRF2BP2, ACSL4, CSTB, SMC1A, CHMP2B, BRWD3, EFHC1, NDUFA2, ZNG1E, PTCHD1, FBN3, FANCA, RRM2B, COQ2, NLRP3, PPOX, RPS6KA3, MEN1, SPG11, SIK1, AK9, LSAMP, PHGDH, HMGCL, UBA2, SCN3A, IDH2, TMEM107, PRNP, GJC2, GBA1, TYMP, MARK1, EDA, ATP13A2, CAV1, RFC2, PEAK1, EZH2, LYST, EIF4G1, NDUFS3, AP3B2, STAMBP, DCC, FAN1, DCX, STMN4, KLHL41, LAGE3, PRPH, POMGNT1, NDN, NAGS, HMBS, TSC2, PDK3, RET, TMEM216, PLA2G6, IRF6, FGF17, NDUFA10, ISCA2, NFASC, DAXX, ADGRV1, CHD2, CENPK, RBPJ, FGFR2, GRIA3, NPC2, UPF3B, PPP2R3C, TFG, HADHB, SLC9A7, CYP46A1, C10orf90, PLAGL1, RUNX2, NCEH1, SYT2, AHCY, NAXE, FANCM, TBC1D24, ATXN3, TTN, RAI1, HNMT, DPF2, RYR1, IL23R, PEX14, NDUFA9, TSEN54, COX10, SLC6A17, CLP1, SLC2A1, TSEN2, KATNB1, DPM2, RPL18, LARP7, FGF12, RLIM, TUBB2A, PEX1, SYNJ1, TGFB2, CNTN2, F13A1, IDS, AKT1, POMT1, CSGALNACT1, GNAS, FGFR3, PDE10A, EYA1, STAT4, PIGG, MAP7, TSC1, INPP5E, POU3F4, TGFBR1, DFFA, ROBO2, DDHD2, ABCA7, DYNC1H1, PLEC, TUBB3, SLCO3A1, CAPN1, PPP1CB, SCN8A, ATP2B1, TSPYL1, MCCC1, SEMA3A, GBE1, CTDP1, NDUFAF3, FAABTP, PPP4R4, TUBB2B, CSPP1, SCYL1, EXT1, WDR81, PNPT1

Column: final_pnc_supptables_bhad142.xlsx-Table_S14-Unnamed_46
Caption: HumanHap550 Genotyping BeadChip v1.1, Illumina HumanHap550 Genotyping BeadChip v3, and the Affymetrix AxiomExpress platform (**Supplementary Table 1**)  Click here for additional data file
Genes (259): PIP4K2A, TUBGCP4, TOPBP1, SNCA, MTPAP, SOX11, HLCS, PREPL, SCYL2, FGF14, LAGE3, EXT2, GJB1, CHD3, GBA1, DLL3, WDPCP, SLC39A14, CYFIP2, CASK, POMGNT1, SLC52A3, BMP4, GRIA3, AMACR, SLC2A10, UQCC2, TCIRG1, DCC, RNF113A, PAIP2, ME1, GNAL, TYROBP, ABCC6, SOD1, SIK1, DDB2, GCK, KAZN, XRCC4, GBA2, MAP2, GCSH, ACOX1, LAMC3, AIP, SLC6A17, NHLRC2, ACOX2, WSB1, SLC52A2, AP3B2, NDUFS3, NPC2, NDUFA10, SLITRK1, TTPA, NAGS, PEX6, TSEN15, KRIT1, RPS6KA3, CHD2, GRIN2D, MFSD8, TNPO2, RPS20, ZNF197, EVC, LAMA1, SYN1, CCDC141, COPB2, WDR43, PEX13, NUP62, CUL7, BSCL2, ADCY5, DOCK9, GTF2IRD1, YWHAG, NECAP1, CHMP2B, TSC1, EPHA4, TREM2, GCH1, TBC1D7, VCP, ACVRL1, ATXN3, POLR1C, GRAMD2B, LIN7C, CIC, JPH1, DCX, COX6A1, CP, SULT4A1, PHGDH, XPA, PEX11B, IFT172, PTCH1, STX7, NEK1, ATP13A2, RASSF3, ATP1A3, CNKSR2, TFG, FTL, PEX1, ALG11, TUBB2B, MEN1, PHYH, TGFB3, FANCM, ALAD, STIM1, COX10, SPG21, SPCS1, PHKG2, HYLS1, KIF1B, ZEB2, SLC1A2, MFN2, COL25A1, SYNGAP1, SAMD9L, FUS, POMT1, HERC2, RUNX1, ENDOD1, ARMC9, PARP10, YY1, TMEM106B, NCEH1, PEX10, EXOSC8, MEF2C, AKT3, BCS1L, EXT1, WDR81, NDUFS2, RAB1A, IDUA, TSEN54, ADAR, STXBP1, SEMA4A, SUB1, NDUFA9, MYSM1, GATAD2B, PGM3, CHD1, PRX, CNTN1, NAA10, PLA2G6, GRID2, TTC19, SLC33A1, CACNA1G, CSPP1, MKS1, IRF2BP2, PEX12, ETFA, SLC25A19, STAT4, RPS28, ARID1B, SNAP25, IFT43, MDH2, DNAJC6, GRN, ADGRG1, FANCC, LRRK2, CEP55, MFAP3L, RET, KCNN3, NDUFS4, MC1R, CBS, TUBA4A, TSPYL1, SYT2, STAT3, ERCC8, EPRS1, ACY1, PCLO, CKAP2L, FBXL4, UQCRC1, ADGRV1, TRAK1, PCDH17, GJC2, NDUFAF3, HNRNPA1, SLC25A18, GCDH, NOTCH1, KIAA0586, PSMB8, LEPR, GJB6, PRPS1, TBC1D24, JMJD1C, WDR73, SETBP1, SPG11, GH1, ATIC, PTPRO, MICU1, AGRN, ECE1, ARX, FGFR2, ZNHIT3, FAS, DPF2, TWNK, ARID1A, LAMB1, TAF1, HCCS, ITPA, ACTB, PTEN, HADH, TIMM8A, MECP2, TOE1, ATL1, UBE3A, SYT1, CIT, TRIP13, MPLKIP, PNKD, ADD2

Column: final_pnc_supptables_bhad142.xlsx-Table_S14-Unnamed_47
Caption: HumanHap550 Genotyping BeadChip v1.1, Illumina HumanHap550 Genotyping BeadChip v3, and the Affymetrix AxiomExpress platform (**Supplementary Table 1**)  Click here for additional data file
Genes (263): RPS28, MEF2C, GHR, GABBR2, RAI1, PIGV, ADCY5, LARGE1, XRCC2, MC1R, PRPH, GCH1, EVC, GRIN1, ACVRL1, TDP2, GRIA4, MDH2, TBC1D24, IVD, TMEM240, NSMCE2, AK9, HDAC8, NDUFA2, DHDDS, PINK1, IQSEC2, GFAP, HSD17B10, SPINT2, TRIP4, FGFRL1, WDPCP, PLEKHG5, RNF5, MGAT2, MC4R, CCNF, TRIP13, PEX10, NDUFA1, DCC, GRIN2D, CC2D2A, TUB, FGFR2, RUNX2, ATP13A2, GBA2, NADK2, ACY1, TUBB3, ARID1A, EPS15, VCP, NDUFS2, ACTA1, HYCC1, ANO10, GTF2H5, STIM1, GABRA3, MCCC1, TLE4, TXN2, RET, ETFB, HESX1, CACNG8, GBA1, MELK, PEX1, TGFBR2, PFN1, AKT1, GDAP1, PLA2G6, LRMDA, NFU1, GPKOW, GCDH, WDFY3, FTSJ1, GNAS, CLCN2, NUP62, NAGS, RMND1, CFL2, SCN8A, RPS29, RPS23, TSC1, CFI, EDA, FAS, FBXO38, RELA, TIMMDC1, NDP, KATNB1, ADNP, WDR81, SNAP29, COQ2, VRK1, MSRA, APC2, SLC12A5, NEU1, PTCH2, BRWD3, DPP8, TFRC, SEL1L3, PRICKLE2, ADD3, STN1, KLC1, MYT1L, NDUFS4, CBX6, NDN, DNMT1, TPRKB, NDUFAF3, NDUFA6, KLHL2, TOM1L2, TSC2, BCS1L, TAF15, FANCD2, PACS2, SAMD12, ALDH18A1, GMNN, DHX30, DAAM1, ATXN10, PIK3CA, TUBB2B, SKI, SDHA, MOG, HNRNPU, ETFDH, RPS20, KLHL41, GABRD, TMEM216, CHD2, NDUFA9, LRRC7, MECP2, AMER2, ST3GAL3, RNF13, AP4M1, TUBA8, ABCA7, RUNX1, PRNP, SPECC1L, CD109, L2HGDH, CDK10, BHLHE41, JAK2, FMN2, POLR3A, PNKD, WAC, TCEAL2, BMPR1A, RTN2, SUCLA2, WRAP53, ST8SIA6, TSN, SLC35A2, TMEM107, LAGE3, PEX12, ARIH1, AGTPBP1, KCNH7, RPS6KA3, BPTF, CEP152, ATCAY, NME1, RFC2, ADAR, HNRNPH2, PHGDH, NEFL, CHMP2B, GRM1, KLRC4, PCDH9, SLC52A2, SAMHD1, NEB, SCN3A, FLVCR2, COX15, ACTG1, MMP16, HNRNPA2B1, TMEM231, NDUFS8, EIF3J, SH2B1, EPB41L2, KPTN, TRAK1, TOMM40, MKS1, ARMC9, NDUFV1, PGAM5, CDC42, GRN, IRF5, RYR1, POU3F4, GATAD2B, GRIN2A, GJC2, LHX2, LDLR, PEX7, PIGG, B3GALNT2, WARS2, ZNHIT3, KIDINS220, RBM10, CEP126, IFIH1, PTCH1, MYSM1, TUBB4A, ACP2, REEP2, BBS1, FBN1, CDC73, GTF2IRD1, RPS14, EDNRB, LRRK2, TWNK, ARL13B, SPG11, LAMB2, EYA1, LETM1, FAN1, LPAR1, SBF2

Column: final_pnc_supptables_bhad142.xlsx-Table_S14-Unnamed_48
Caption: HumanHap550 Genotyping BeadChip v1.1, Illumina HumanHap550 Genotyping BeadChip v3, and the Affymetrix AxiomExpress platform (**Supplementary Table 1**)  Click here for additional data file
Genes (256): ACO2, AP2S1, MKS1, DNMT1, CCND1, FH, TYROBP, ADAR, ZNF423, PEX10, GSS, PREPL, TBC1D24, TTN, PRUNE2, MC4R, HSD17B10, TOM1L2, VPS13A, NDUFS1, RAPGEF4, DHCR7, TRIP13, DAG1, PFN1, NDUFA10, GDF9, KLK6, POMT1, LGALSL, WIPF3, CCNF, PDZD7, DDB2, DDHD2, UQCRFS1, ZNF660, SCP2, PNPO, NUP62, PRKCG, GJC2, FGF14, HACE1, MEIS2, CAMK2A, WDPCP, SLC45A1, B3GALNT2, GCK, PLD3, DYSF, PDYN, CHD2, SHANK3, PTCH1, JAK2, PCLAF, PEX13, NDP, EXT2, ALG13, PHGDH, PGK1, CHKB, SYNGAP1, HNRNPA1, TNRC6C, TMEM14B, RSRP1, CTNNB1, PTDSS1, LEP, SAMD9L, ERCC8, DNM1, ANOS1, CD109, SSR4, FUS, KCNQ2, BORCS7, ATXN10, LBR, TGFB2, SAMHD1, HIRA, CUL7, AP3B2, NDUFA6, NEFH, ZNF365, MDH2, PIGA, CHRNA7, AMER3, PRKCB, SLC6A8, L2HGDH, RTN2, SLC12A5, NDUFV2, POMGNT1, CYBA, EDNRB, MEFV, MCM3AP, ACTA2, DLAT, PIGG, WDR62, NBEA, ARX, LDB2, CASKIN1, NFASC, USP48, ZNHIT3, PDE4B, ABCA7, CELF4, RPL12, PTEN, TTI2, NDUFB8, ITPR1, NEUROD6, PEX12, SPG21, MEF2C, WDR26, ARHGAP31, LONP1, SLC6A1, CHD3, PNPT1, SUFU, SEC14L5, GCH1, SOD1, CPT2, DISP2, FAH, POMK, DISP1, STAC3, NAGS, CYFIP2, TSC1, NME1, NHLRC2, PEX6, ST3GAL3, RPS29, ATP13A2, NAA10, SPARCL1, SNAP25, TAF1, ZBTB24, ARSA, DCTN1, ISCA2, RPS20, ACTG1, CHN1, EIF1AX, BCL11A, LAMA1, ZNF84, FANCE, SCYL1, PANK2, CHMP1A, HESX1, APOE, KIDINS220, KLRC4, CEP41, NAGLU, KIF2A, RFC2, NDN, XK, SEMA3A, SRPK2, MACO1, SMS, POLR1C, SLC1A2, PEX14, ARMC9, RLIM, CLCF1, KLHL41, ARSI, MTPAP, TGFBR1, SLC3A1, NR4A2, RBM28, DNA2, SLC2A1, SGTB, ABCD1, ADCY6, FTL, ACVRL1, PON2, TUFM, ISLR2, TSC2, SLC1A4, RFWD3, GIGYF2, GABRA1, GFPT1, DNM1L, KIAA0753, ECHS1, BCR, PCDH12, TUBGCP4, PEX16, GTF2IRD1, RRBP1, TANGO2, L1CAM, RET, GRIN2D, SLITRK1, WDR81, COQ2, GBE1, PDCD10, CREBBP, TGFBR3, GRM1, WDR19, MICU1, ARID1A, CHD7, LAMB2, MECP2, PGM3, SEZ6, FAS, ERGIC2, COLQ, PNP, NDUFS4, HPCA, CAV1, LRRK2, DYNC2LI1, CHMP2B

Column: final_pnc_supptables_bhad142.xlsx-Table_S14-Unnamed_49
Caption: HumanHap550 Genotyping BeadChip v1.1, Illumina HumanHap550 Genotyping BeadChip v3, and the Affymetrix AxiomExpress platform (**Supplementary Table 1**)  Click here for additional data file
Genes (251): EEF1B2, CNTNAP2, DVL1, ZBTB18, FGFRL1, SIN3A, NDRG1, MEIS2, TXNRD2, B4GALT1, ARSI, P2RX7, SLC24A2, KIF2A, NEFH, ZNHIT3, KCNA2, AP2S1, ACOX2, PFN1, FUS, SLC1A2, CHST6, YWHAG, TAF15, REEP2, SNAP29, SPPL3, AIPL1, CRELD1, FBXL4, GRN, NDUFS1, TMEM59, FANCA, MC4R, EYA1, SUCLA2, COLQ, KCNF1, CHD3, NDUFA1, DES, GMNN, LYST, DNM1L, ST14, TSC2, LRRC1, CPM, SLC12A5, GDAP1, ADAR, TWNK, GRIN1, SLC19A3, MEN1, PLD3, NEFL, APTX, NDUFA2, HINT1, NCOA4, GLB1, BMP4, GJC2, TUBG1, SPG11, HESX1, PHGDH, POLR3A, ABCA7, SDHA, COXFA4, PHF21A, ATP13A2, KIAA0586, COQ2, CUBN, FKTN, PEX12, COL1A1, SIK1, CHD2, NDUFAF6, CNKSR2, MFSD8, ARL10, ARID1A, OPA3, GRIA4, SLC2A10, HNRNPA1, STAT2, L2HGDH, COX15, AMPH, KCNQ3, NFIB, IFT43, GFM1, B3GALNT2, NDP, GABBR2, GTF2IRD1, ZCRB1, DOCK4, XRCC2, MED12, TREM2, IQSEC2, ACTG1, ETV1, ANKLE2, BCKDHA, PPHLN1, MKS1, TIMMDC1, TUBA8, SLC52A3, FGF17, TACC1, OPA1, MSH2, CHMP2B, MDH2, CDC14A, SLC39A14, PDE10A, ABHD12, EWSR1, NLGN1, SLC35A2, EEF1A2, PRPS1, EXTL3, GCSH, PLP1, MEFV, GNB1, GCH1, TTPA, NDUFS2, TGFB1, TAF1, NIPBL, PRUNE1, RERE, GPI, ARHGEF9, CEP126, KIF1C, SKI, MME, GFPT1, TGFB3, PANK2, LEPR, SEMA3A, GJB1, NUP62, SPEG, RTTN, MORC2, GRIN2B, WDR81, ECHS1, UPF3B, EPCAM, PORCN, UNC79, PRRT2, ZEB2, LRRK2, PPOX, GDNF, PHYHIPL, TMEM216, ETFDH, NDUFB8, WARS2, CHRNB1, AP4E1, NDN, PAG1, ATP5PB, STAT4, HMGCL, PRKAR1A, PEX14, SSR4, TBC1D24, DDX10, NLGN4X, ZBTB7A, PEX10, HSPA2, ITPR1, SPTAN1, RFC2, GNAS, PTCH1, SCN3A, AURKB, ADCY6, FBN1, MSH6, L1CAM, PTEN, NAA10, DHDDS, TTR, TGFBR2, NANOS1, VCP, RREB1, QRICH1, RYR1, HUWE1, NUP88, FBXO38, ADD3, KISS1R, FXN, MAP6D1, SNCA, XPNPEP1, PEX1, TMOD2, PEX11B, MEF2C, DPM3, TMEM106B, PHEX, ENG, MECP2, HNRNPK, POMT1, MDM2, TYROBP, TTC19, CEP290, IL17RD, STIL, SCYL1, PEX7, EPHA4, ACTG2, HYDIN, GRIN2A, LSAMP

Column: final_pnc_supptables_bhad142.xlsx-Table_S14-Unnamed_50
Caption: HumanHap550 Genotyping BeadChip v1.1, Illumina HumanHap550 Genotyping BeadChip v3, and the Affymetrix AxiomExpress platform (**Supplementary Table 1**)  Click here for additional data file
Genes (245): KHDRBS1, TRMT61B, ADGRG1, ATM, NHP2, ABCD1, PEX1, NDUFS2, SNCA, OSGEP, LAGE3, AIP, PRKRA, GLYCTK, CIT, TREM2, ZC4H2, STXBP1, CISD1, EIF4E, PTEN, ARSA, TUBB, PEX13, JMJD1C, MEF2C, PAK3, CHRNB1, L1CAM, EZH2, DNAJC3, TPRKB, TUBB2A, CCDC141, LEP, SLC12A5, STAG3, ZSWIM6, GRID2, CHRM3, APP, SDHB, POMT1, NFASC, DVL3, HSPA2, TUBB3, PHC1, NFIX, RPS23, SMC1A, DHDDS, FUCA1, RPS2, NEK1, SEMA5A, MTFMT, THAP1, LMNB2, CTNS, DOK6, MMADHC, RAPGEF5, AHDC1, HESX1, CYP46A1, RELA, MEFV, DPYSL5, BSCL2, GCDH, CLDND1, ALG12, ST3GAL5, COL25A1, HSPB8, NEU1, NNAT, NAA10, FASTKD2, FGFR3, BMP2, WDR81, ADAR, TMEM106B, PRR18, SOX5, RNF113A, WNK1, CHN1, COLQ, GATAD2B, CDON, RETREG1, WLS, PANK2, TRIP13, GPKOW, YWHAH, MECP2, HYCC1, PHLDA1, CENPI, GBA1, CDKL5, IL2RG, ACTG1, PSPH, PIK3CA, NR2F2, NARS2, TIMM10, ACTB, MDH2, TOP3A, NDUFS1, DHX30, RYR1, PGK1, MYSM1, NAGLU, GCK, LYPLAL1, ACVRL1, ADD3, FH, GRIN1, GCH1, LIFR, TGFBR2, RFC2, GMPPB, RREB1, CSPP1, LIMS2, PLA2G6, NDUFS6, OS9, JPH1, ATXN10, ANK3, SORL1, ADK, AP4B1, DES, MICU1, BMPR1A, SIN3A, ALG11, PREPL, MFAP5, YWHAG, YLPM1, RBM28, VCAN, ZNHIT3, ANKRD17, KIF1B, EXT1, NOVA1, COASY, PCDH12, SYT2, TMEM138, ADGRV1, NDUFS8, TBC1D24, TUBA8, GLUD1, EXOSC8, PEX6, B3GAT3, CRIPT, BCKDHB, STAMBP, BCOR, MAP3K1, DMRT3, ZIC1, LIMS1, PPARGC1A, ACY1, FANCC, DCX, HDAC8, GPSM2, PRXL2A, COX6A1, FBN2, ATP5MG, STRA6, TRIP4, TMEM107, TCIRG1, NUP62, ARSG, TSHR, GABBR2, SLC1A2, L2HGDH, TIMMDC1, GDAP1, SCN8A, OPA3, SPG21, BCR, TFG, TBP, CHCHD6, PRPH, DAG1, DDB2, COL1A2, KCNV1, JAK2, MED17, MKS1, PRKD1, REEP2, DNM1, NMNAT2, AASS, FGF1, SUFU, ATP1A2, ANO10, GFPT1, LMNA, WAC, CNKSR2, EEF1A2, PNPT1, ADSL, ALG2, TNFRSF11A, FBXO11, SON, GBA2, SCYL1, TTC19, ACSL4, MEN1, PRUNE1, HNRNPU, PEX10

Column: final_pnc_supptables_bhad142.xlsx-Table_S14-Unnamed_51
Caption: HumanHap550 Genotyping BeadChip v1.1, Illumina HumanHap550 Genotyping BeadChip v3, and the Affymetrix AxiomExpress platform (**Supplementary Table 1**)  Click here for additional data file
Genes (242): ANKMY2, ADD3, ACTG1, NDN, FGF17, FUS, DCTN1, ZNHIT3, PEX13, GPR37, SYNGAP1, CCDC141, AIP, CDON, GRN, STAT4, ANKLE2, FAM171B, TUBB2A, NUBPL, ADGRG1, EXOSC8, SMOC1, NSUN2, ABCA7, RAB39B, TOMM40, USP22, NDRG1, TCTN2, CTDP1, UBA3, CYP27A1, TANGO2, CRAT, TYMP, NDUFS3, PPARGC1A, PC, MGAT4C, ECE1, TWIST1, PCDH12, PEX14, ATP2B4, RFX5, TUBB4A, CLTC, TGFBR3, SPG21, BCS1L, SLC1A4, PIGG, CEP290, ZEB2, L2HGDH, ZIC1, ARX, NRCAM, MGP, PCDH9, DDX3X, CPS1, NAGLU, GIGYF2, MECP2, GBA1, NDUFA1, ERCC8, ZSWIM6, RORA, PFN1, GNAS, MDH2, PIGM, NDUFS8, HNRNPA2B1, POMK, SAMD9L, CPLX1, MEFV, RTN2, SLC30A9, TRIP13, CDK18, DPF2, NDUFS1, FXN, HADHA, NAA10, PLEKHG5, TEAD2, RPL34, CEP57, NDP, DSCAM, RPS14, SKI, NEFH, CCNF, TSKU, VCP, NSDHL, MYRF, ACY1, GUF1, PNPLA6, GRAMD1B, COXFA4, KISS1R, SHROOM4, ARFGEF2, CNKSR2, MSH2, FGFR1, OCRL, ELOVL4, TTBK2, TGFBR1, APTX, PEX1, HNRNPA1, FOSL2, SORL1, SAMD12, KIF5A, NTRK2, DNM1, PSMD12, KCNB1, PTCH1, UQCRH, WDR81, PRKRA, COL25A1, MKS1, CTNNA2, AK9, ALS2, HLA-DRB1, XRCC1, ARID1A, SLC30A10, TTC19, SON, F7, GJB1, KIF7, NDUFA11, MSH6, NAGA, ATP13A2, PDCD10, AHDC1, APP, B9D1, NDUFV2, SEMA3A, CPT1C, MICU1, PEX12, HNRNPU, PRNP, GRHL2, ANGPTL6, NREP, SEL1L, KIF21B, CHD4, FOXP1, LEPR, VPS45, MME, KIDINS220, SLC12A5, SQSTM1, TRIP12, SLC2A1, CHMP2B, CDKL5, KLRC4, MEF2C, ANOS1, PTEN, TBC1D24, KATNB1, BRWD3, NEK9, PACSIN1, TSEN54, POLR3A, FANCB, TARDBP, NDUFB8, FBXO38, GJC2, CLOCK, MAPRE2, NDUFS2, LAGE3, KLHL41, KIAA0586, SLITRK1, SIK1, VPS29, LYRM7, TIMM10, TBR1, TYROBP, SUCLA2, KIAA0753, TFG, TCIRG1, RYR1, CAV1, SIAE, MLH3, TWNK, DDAH1, APC, ADAR, EFHC1, ADCY5, CLCN4, TSEN2, CA11, ELAVL2, FUZ, SBF1, AR, ST3GAL1, FANCD2, MLYCD, CHN1, PREX1, DHDDS, LAMC3, ITPR1, PEX11B, SKAP2, COL20A1, NAGS

Column: final_pnc_supptables_bhad142.xlsx-Table_S14-Unnamed_52
Caption: HumanHap550 Genotyping BeadChip v1.1, Illumina HumanHap550 Genotyping BeadChip v3, and the Affymetrix AxiomExpress platform (**Supplementary Table 1**)  Click here for additional data file
Genes (255): DNMT3A, LIMK1, EML1, PPOX, SP110, ARSI, DARS2, ZNF445, EPCAM, ITPA, OVOL2, MEF2C, GPX4, BPTF, ADAR, NSUN2, UCHL1, PEX13, FLVCR2, SMPD1, ORAI1, STAT1, SCYL1, GLA, VARS1, LAMB1, DBT, WDPCP, COQ2, ZNHIT3, CSPP1, PNPO, RNF13, KISS1R, YWHAG, LNPK, UQCRFS1, RNF113A, KCNAB2, TBC1D20, SYNGAP1, HNRNPU, ANKRD44, MBD5, ARX, TTC8, BAG3, TARDBP, PIK3R5, USP3, GRIN2B, PEX7, FAN1, PLXND1, TMEM127, DACT1, SBNO1, MCM4, ERCC8, ANO10, PLD1, SYNJ1, SLC2A1, CHD7, ARID1A, PLA2G6, HADHB, NDUFB8, AFAP1, OCRL, FAM161A, PRXL2A, DCTN1, ALMS1, HPCA, TNFSF4, BMPR1A, ECM1, CDC45, DOCK6, NDUFS2, PFN1, CLTC, CAMTA1, GRIN2D, TBC1D24, COLQ, LARGE1, NUP62, MED12, REEP2, PEX10, HNRNPH2, MLXIPL, AGO1, HNRNPA2B1, HTT, SLC6A1, ADD3, MEFV, SLC25A22, ABCD1, NRXN1, RFC1, HINT1, TSEN2, KCNK9, MEIS2, PLEKHG5, RREB1, SDHD, WAC, FAT2, BBS1, SLC1A2, SCN8A, PNPLA8, AHDC1, RFXAP, TCTN2, PRRT2, PALB2, XRCC1, DYSF, MICU1, SAMD9L, HYLS1, NAA10, NDRG4, XRCC4, ALDOC, NEU1, OPA1, SH3TC2, HGF, PEX11B, TMEM138, STXBP1, SERINC3, NDUFV2, BRAT1, TARS2, PRUNE1, ATP1A2, HIRA, SLC39A14, GNAS, COX14, VSX1, PEX12, PPIA, MRPS22, TGFBR2, SPTLC1, TUBA8, FBN1, SLC12A5, FEN1, GUF1, SNAP29, SNAP25, VPS72, PLAAT3, NDUFA2, NALCN, DOCK7, ELAVL3, GTSE1, PHGDH, ADK, DAO, TUBB3, CAMTA2, BTD, MAX, SDCBP, MICAL2, CDK10, NREP, DCX, IDS, TCEAL4, MEN1, TYROBP, B4GALT1, ZRANB2, TSEN54, SAMHD1, ETFA, METAP1, NDUFV1, FH, GIGYF2, TSC1, SLC33A1, SPG11, GLCE, NSD1, MSH3, COG6, MECP2, TFG, MED13L, ATP6V1G1, CHD3, KLRC4, PIGC, GFPT1, WDR47, CHN1, LMNA, MPLKIP, TWNK, FGFR3, ANKLE2, ELN, TTN, SYT6, NDUFA13, RFWD3, ACTG1, GCH1, GJB1, EIF2B3, MDH2, FANCE, SAMD12, HUWE1, CNTNAP2, GPKOW, KIF5A, AARS2, SDHA, HESX1, HNRNPA1, CHST6, L2HGDH, PDZD7, CRELD1, WDR81, PEX14, DHDDS, KATNIP, GTF2IRD1, FANCM, COX15, NTRK3, PSD2, CREBBP, NDUFA9, ARSA, KIF5C, POMT1, TTPA, CCDC88C

Column: final_pnc_supptables_bhad142.xlsx-Table_S14-Unnamed_53
Caption: HumanHap550 Genotyping BeadChip v1.1, Illumina HumanHap550 Genotyping BeadChip v3, and the Affymetrix AxiomExpress platform (**Supplementary Table 1**)  Click here for additional data file
Genes (243): PER3, MEN1, PHACTR3, ABCA7, IL23R, MICU1, PRLR, RNF170, L2HGDH, SH2B1, POMT1, ZIC2, TYROBP, TMEM258, ADCY5, RFC1, EFHC1, RYR1, NDUFS3, HIRA, ARSA, AR, FUS, SAMD9L, BRAT1, TGFBR3, NIPA1, HMGCL, MGAT2, ACTG1, STAT3, DCX, GJC2, AGBL4, CREBBP, ITPR1, NDUFA9, DHDDS, HEPACAM, TSC1, CSF1R, MECP2, SLC2A1, VPS13A, COPG2, ETFB, CUBN, PCDH12, NCAPH, SLC1A2, PYGM, TSC2, DPP6, CDC45, COLGALT1, MGAT4C, OPCML, SPG21, TNFSF4, GCH1, NEK9, PDYN, CEP78, COX10, ERCC8, ZIC1, TUBA8, TMCO1, TBC1D20, DOLK, ARHGAP31, FAS, ANKRD46, SAMHD1, ZSWIM6, FAM3C, NEFL, GLS, ISCA2, CHST6, KIAA0586, UBE2N, SEMA3E, GTF2H5, OPA1, FBN1, EEIG1, AKT1, NDUFB8, TANK, ZNHIT3, CIT, NEFH, COLQ, NRXN1, POLR3A, AHDC1, DCTN1, PRDM16, SLC12A5, MEIS2, MLH3, WDR81, CLCN2, COQ2, ANO3, GLS2, IKZF1, POMK, HINT1, COG1, LAGE3, EPCAM, HELLS, EVL, PITPNM3, KLHL9, SBF1, NDUFS4, GBA1, VPS33A, AGRN, CACNA1G, NFASC, NEK1, TBCE, STIM1, ZNF518B, ZKSCAN7, TAF1, RREB1, TUBB3, WDR47, WARS2, CCT5, GABBR2, SLC6A8, SEMA3B, RASGEF1B, WIPF3, PPP1CB, KCNAB2, DMRT3, BMP4, CPT1A, FXN, CHD4, SESN3, CPT2, ARID4B, PEX13, MPDZ, RNF13, ZEB2, ACTG2, TMEM106B, PLCB1, BRAF, NAA10, BAG3, GCSH, ANAPC16, SLC52A3, SIK1, LTBP1, FANCF, GDNF, GTF2IRD1, LYST, TBR1, NAGS, TERF2IP, NDUFA1, ARL6, PPARGC1A, LAMB1, ARID1A, SCN9A, TMEM260, PTH1R, PRDM8, UBE3A, REEP2, MMADHC, TFG, NUP62, RTN2, EML1, SMOC1, CTNNB1, HCCS, PFN1, ATP1A3, NEO1, COASY, ARSI, FGF17, GBA2, RACK1, APP, TTR, PLD3, SNCA, STX16, VWC2L, MFAP5, SERAC1, SDHB, NDUFS1, TUBB, FGFR2, PLEKHG2, PIGG, TBL2, TUBB4A, DSTYK, PTEN, KIF7, ELMO1, MTFMT, PSMD10, NAGA, ORAI1, ABCC8, VPS37B, SEMA3A, MAP3K1, ADK, NDUFA13, DAG1, PRRT2, TBC1D24, KLRC4, GMPPB, COX7B, NDP, NEB, PHGDH, ADAR, PEX14, HNRNPA1, MLXIP, GGCX
